Paper: PMC8022406
Source: Rummagene, which extracts columns of genes from supplementary tables. Genes are given as human symbols even where the study used another organism, and not in the table's order.

Column: 40104_2021_Article_564.nxml--Genes
Caption: RNA mini-columns (RR037A; Takara Bio, Kusatsu, Japan). Reverse transcription and SYBR green quantitative PCR (RR8**2**)  Sequence of primers used for qPCRβ-ACTINFSHRLHCGRGDF9BMP15CYP11A1STAR3β-HSDCYP17A1
Genes (7): BMP15, CYP11A1, CYP17A1, FSHR, GDF9, LHCGR, STAR
